Source: Rummagene, which extracts columns of genes from supplementary tables. Genes are given as human symbols even where the study used another organism, and not in the table's order.

Genes (92): ACACA, ACACB, ADIPOR1, ADIPOR2, AKT1S1, CAB39, CAB39L, CAMKK2, CCNA1, CCNA2, CFTR, CRTC2, EEF2, EEF2K, EIF4EBP1, ELAVL1, FASN, FBP1, FBP2, FOXO1, FOXO3, G6PC1, G6PC2, G6PC3, GYS1, GYS2, HMGCR, HNF4A, IRS1, IRS2, IRS4, LEP, LEPR, LIPE, MLYCD, MTOR, PFKFB1, PFKFB2, PFKFB3, PFKFB4, PFKL, PFKM, PFKP, PIK3CA, PIK3CB, PIK3CD, PIK3R1, PIK3R2, PIK3R3, PPARGC1A, PPP2CA, PPP2CB, PPP2R1A, PPP2R1B, PPP2R2A, PPP2R2B, PPP2R2C, PPP2R2D, PPP2R3A, PPP2R3B, PPP2R3C, PPP2R5A, PPP2R5B, PPP2R5C, PPP2R5D, PPP2R5E, PRKAA1, PRKAA2, PRKAB1, PRKAB2, PRKAG1, PRKAG2, PRKAG3, RAB10, RAB11B, RAB14, RAB2A, RAB8A, RHEB, RPS6KB1, RPS6KB2, RPTOR, SIRT1, SLC2A4, SREBF1, STK11, STRADA, STRADB, TBC1D1, TSC1, TSC2, ULK1
Column: 12885_2020_7286_MOESM1_ESM.xlsx-Sheet1-Unnamed_1
Caption: were retrieved from the Kyoto encyclopedia of genes and genomes (KEGG) database (Additional file **1**)  Additional file 1. List of 92 AMPK pathway genes

Genes (91): ACACA, ACACB, ADIPOR1, ADIPOR2, AKT1S1, CAB39, CAB39L, CAMKK2, CCNA1, CCNA2, CFTR, CRTC2, EEF2, EEF2K, EIF4EBP1, ELAVL1, FASN, FBP1, FBP2, FOXO1, FOXO3, G6PC1, G6PC2, G6PC3, GYS1, GYS2, HMGCR, HNF4A, IRS1, IRS2, IRS4, LEP, LEPR, LIPE, MLYCD, MTOR, PFKFB1, PFKFB2, PFKFB3, PFKFB4, PFKL, PFKM, PFKP, PIK3CA, PIK3CB, PIK3CD, PIK3R1, PIK3R2, PIK3R3, PPARGC1A, PPP2CA, PPP2CB, PPP2R1A, PPP2R1B, PPP2R2A, PPP2R2B, PPP2R2C, PPP2R2D, PPP2R3A, PPP2R3C, PPP2R5A, PPP2R5B, PPP2R5C, PPP2R5D, PPP2R5E, PRKAA1, PRKAA2, PRKAB1, PRKAB2, PRKAG1, PRKAG2, PRKAG3, RAB10, RAB11B, RAB14, RAB2A, RAB8A, RHEB, RPS6KB1, RPS6KB2, RPTOR, SIRT1, SLC2A4, SREBF1, STK11, STRADA, STRADB, TBC1D1, TSC1, TSC2, ULK1
Column: 12885_2020_7286_MOESM3_ESM.xlsx-Sheet1-Additional_file_3_Somatic_copy_number_alterations_of_AMPK_pathway_genes_above_20_of_samples_within_each_cancer_type
Caption: genes were recurrently amplified, while 49 genes were recurrently lost (Fig. 1; Additional file **3**)  Additional file 3. Somatic copy number alterations of AMPK pathway genes above 20% of samples within each cancer type

Paper: PMC7433212
